Gene lists read by software from the paper's tables and supplementary files (Rummagene). Names were converted to human gene symbols, whatever the organism studied; row order is not kept.

Genes (5): AQP1, AQP12A, AQP3, AQP8, AQP5
Column: ijms-20-05052.nxml--AQP
Caption: and intercalated ductal cells (apical membrane) [87] and AQP12 in acinar cells (intracellular structures; **Table 3**)  AQPs expression in exocrine pancreasAQP1AQP3AQP5AQP8AQP12

Paper: PMC6834120
